Paper: PMC4520241
Gene lists read by software from the paper's tables and supplementary files (Rummagene). Names were converted to human gene symbols, whatever the organism studied; row order is not kept.

Column: v1.xml-Table_2-Chromosome
Genes (13): ALDH2, CHRM2, CRHBP, CRHR1, CYP2E1, GABRA2, GBX2, GRM8, HTR7, KCNJ6, MYEF2, OPRM1, SLC6A4
